Source: Rummagene, which extracts columns of genes from supplementary tables. Genes are given as human symbols even where the study used another organism, and not in the table's order.

Genes (18): AGAP1, AMPD2, AP4M1, ATL1, CACNA1A, COL4A1, CTNNB1, FBXO31, ITPR1, KDM7A, KIF1A, MAOB, NT5C2, RHOB, SCN2A, SPAST, STXBP1, TUBA1A
Column: fneur-11-625428.nxml--Gene_region
Caption: 5 CNVs meeting these criteria that have been described in 2 or more patients (**Table 2**)  Recurrent CP genes and copy number variantsAGAP1AMPD2AP4M1ATL1CACNA1ACOL4A1CTNNB1FBXO31ITPR1KDM7AKIF1AMAOBNT5C2RHOBSCN2ASPASTSTXBP1TUBA1Adup Xp22.33Del Xp22.33Dup 2p25.3 (MYT1L)del 9p24.3 (KANK1)del 22q11.21

Genes (75): ADCY5, AGAP1, AKT3, ALK, ALKBH3, AMPD2, AP4M1, AP5Z1, ASXL1, ATL1, ATM, BCAP31, CACNA1A, CAMTA1, CHRNA1, COL4A1, CTNNB1, CYP2U1, CYP7B1, DDC, DGKZ, DHX32, EHMT1, EPHA4, ERLIN1, FARS2, FBXO31, GAD1, GNAO1, GRSF1, HPRT1, ITPA, ITPR1, KCNC3, KDM5C, KDM7A, KIDINS220, KIF1A, KMT2C, L1CAM, LYST, MAOB, MAST1, MMADHC, MTPAP, NAA10, NBAS, NKX2-1, NT5C2, PAK3, PALM, PDHA1, PLP1, PLXNA2, QDPR, RHOB, SCN2A, SCN3A, SLC13A5, SLC2A1, SLC6A3, SPAST, SPG11, SPR, SPTBN2, SREK1, STK16, STXBP1, TCF4, TENM1, TH, TUBA1A, TUBB4A, TXN2, WDR74
Column: Table_1.XLSX-variants-Unnamed_0
Caption: Curated copy number variants from whole exome and microarray studies of cerebral palsy cohorts  Click here for additional data file

Genes (10): DYNC1H1, FLNA, KANK1, MEF2C, NKX2-1, PDCD6IP, PMP22, SPAST, TSC1, WDR45
Column: Table_1.XLSX-CNVs_by_publication-Unnamed_1
Caption: Curated copy number variants from whole exome and microarray studies of cerebral palsy cohorts  Click here for additional data file

Paper: PMC7859255
